Source: Rummagene, which extracts columns of genes from supplementary tables. Genes are given as human symbols even where the study used another organism, and not in the table's order.

Genes (5): ADH1B CXCL10 DOCK9 STOM TNS2
Column: v1.xml-Table_1-Protein

Genes (8): ADH1B CRYBB2 CXCL10 DOCK9 LMAN2L STOM TMPRSS11D TNS2
Column: v1.xml-Table_1-Protein-encoding_gene

Genes (30): ABO ADGRF5 ALPI B3GNT2 C1GALT1C1 CD209 CD36 CDH5 CHST11 CHST15 DSG2 ENG FAM177A1 FAM3B GFRAL GLCE IGF1R IL3RA IL6ST INSR JAG1 KDR LIFR MET NOTCH1 SELE SELP TEK THSD1 TLL1
Column: v1.xml-Table_2-Protein-encoding_gene

Paper: PMC7334065
